Paper: PMC5442324
Source: Rummagene, which extracts columns of genes from supplementary tables. Genes are given as human symbols even where the study used another organism, and not in the table's order.

Column: ncomms15245-s2.xlsx-Dataset1-Unnamed_2
Caption: Supplementary Data 1Interferon stimulated genes that negatively correlate with MT1s and serum zinc
Genes (177): TLK2, GZMB, CLEC2B, ISG20, IFITM3, GBP4, CD69, BST2, MAFF, FAM241A, EHD4, EIF2AK2, CD38, TNFAIP3, GCA, GEM, STAT1, CXCL10, PMAIP1, MYOF, VEGFC, IRF9, GPX2, IFI44, MAX, BLVRA, SOCS2, COMMD3, RSAD2, RIGI, LGMN, GLIPR2, SP110, AIM2, CRY1, SLC25A28, TNFRSF10A, MCUB, TDRD7, PNRC1, PSMB10, HES4, IFIT2, PDGFRL, RTP4, IFI6, XAF1, ZBP1, TMEM51, LMO2, FUT4, LRG1, RNF213, LAP3, PTMA, CCL8, TLR7, UNC93B1, DEPP1, IFITM2, CD74, TAP1, B4GALT5, YBX3, PLEKHA4, NMI, IFIH1, TRIM38, STAT2, OAS2, ZBTB21, ODC1, SCARB2, CCND3, MCOLN2, RNF114, HELZ2, DDX3X, IFI27, ISG15, TNFSF13B, VAMP5, CCL5, NOD2, JUNB, IFI44L, VMP1, SLC15A3, HK2, GBP5, HSH2D, IFI16, RNF24, UBE2L6, LAMP3, MAB21L2, IRF7, HEG1, PFKFB3, TRIM25, IL15, HLA-C, MAP3K14, PHF11, DEFB1, RBM25, LGALS9, CCL2, RASSF4, CD80, LY6E, ADAMDEC1, TAP2, MX1, TRIM5, ANXA2R, TENT5C, HLA-E, IFIT5, B2M, TXNIP, CRP, RGS1, CSRNP1, IGFBP2, IFIT1, CEBPD, CD9, NEURL3, BLZF1, OAS3, GBP3, IFITM1, DUSP5, GBP1, CFB, HERC6, CYP1B1, AKT3, IFNGR1, HLA-G, MX2, PNPT1, GBP2, CCL19, NT5C3A, CX3CL1, FCGR1A, SPTLC2, SUN2, HLA-F, EPAS1, NCOA3, SIRPA, SLFN5, NPAS2, TIMP1, SOCS1, MARCKS, ELF1, IFIT3, IRF1, PARP12, ETV6, PIM3, ARHGEF3, EPSTI1, COXFA4L3, DDX60, OAS1, MKX, AMPH, LEPR, LGALS3, PDK1, EXT1, TNFAIP6

Column: ncomms15245-s3.xlsx-Dataset2-Unnamed_1
Caption: Supplementary Data 2Full list of genes that inversely correlate with 5 hepatic metallothioneins
Genes (809): ARHGAP22, CTSG, FBLN1, MCM3, GJC2, PECAM1, LXN, EIF4A2, EIF4A1, TTYH1, MAP3K1, NAP1L1, TTLL3, GZMB, UBE2E1, CANX, KIAA0753, CLIP3, ID4, KLHL29, UGCG, NCOA7, GLT8D2, LPXN, PPDPF, CBLN1, SLIT3, ZSWIM4, EHD4, PTGER2, TIMP1, GUCY1A1, AGA, PCSK5, SLC18B1, DTNA, BEX2, PPP4R1, PDCD7, MTMR11, IRF2BP2, COL23A1, PTGDS, S100A11, SEC31A, NETO2, IL34, ZFHX3, KNTC1, ENO2, RCC2, EDN1, TNFAIP3, SERPINB1, HFE, MEOX1, ZBED5, WDFY1, KDM5B, PTGFRN, MAP3K14, FGD1, OGA, ITGAM, STXBP6, ENPP2, GPX2, CCDC102A, TRAPPC14, ACKR1, TRAK2, PDGFRB, CPZ, BCL11B, GLIPR2, SHC1, ST3GAL4, EMP1, RIMS1, PLVAP, PLEKHO1, CXCL10, RHOC, ZBTB25, NELL2, WNT4, MC1R, PARP12, EPCAM, ALKAL1, ANTXR1, MMD, DYNC1I2, CHD9, DPYSL2, UTP6, TIPE3, ZNF286A, PLXNA1, HEG1, ZNF250, LGALS3BP, GFPT1, NPTX2, SGCD, NSMAF, VAMP1, ZSWIM6, ACTA2, GJA1, TUG1, OSBPL8, SLC30A7, RASGRP3, RNF220, RNF114, IGSF21, NARS1, COL6A3, ATP6V0C, RUNX2, LRRC75A, HMGB2, ALOX5, CAVIN1, TANC1, ALOX5AP, TPSAB1, LRRN2, KITLG, NOD2, CTHRC1, HOXA6, RTL8C, RAB8B, EMILIN2, SVEP1, CNN3, HS3ST1, PTBP3, LAMC1, CORO1A, PRRT2, COL5A2, ARMCX3, CD6, ACTB, DCBLD2, FOXO3, DPYSL3, TP53BP1, ERICH5, NOTCH3, COL14A1, NSF, GYPC, RHOQ, RHBDF1, ACTR1A, ATP8B2, PTGER4, SERPINH1, RBMS3, GOLT1B, IRF8, NUSAP1, YWHAZ, RAD21, NTRK2, CTSK, MFGE8, SRSF2, TAP2, BNC2, ZBTB33, SLCO2A1, SOX9, PCDH18, IGFBP7, ASNS, IGF2BP2, VGLL4, TAGLN, SERPINE2, ARHGAP21, KCNH6, PDGFD, OR4M1, UBD, STK38L, NRP1, GPX3, SPTAN1, CCND2, ITGB5, SLC35E1, DNALI1, CCL2, DKK3, EPHA3, GPC3, RRBP1, ARL5A, ILF2, FRZB, ZNF135, CD58, ARGLU1, TMEM47, VSIR, PHC1, CLDN7, HOXB5, BLMH, SPARC, BACE2, C1QTNF1, ACTR2, TARS1, TMEM51, SLC7A1, GRK5, KCTD12, ESYT2, PSMD12, SOAT1, GORAB, DSTN, PDE1A, TMEM123, LRRC32, FMOD, VPS37C, MACROH2A2, SRSF1, LGALS3, NIBAN1, TAF4B, DCN, SMARCC1, SYTL2, TICAM2, NR4A2, DNMT1, EMILIN1, SIRPA, GOLPH3, ITGA2, LMO2, GNPTAB, FAM43A, GSN, SSBP2, DDX5, ARL4C, STK38, LPCAT1, RNF145, ARRDC2, PHLDB1, HMGN1, C1orf116, CXCL12, SPRR4, CPXM1, UBE2Q2, CAMSAP1, TUSC3, ARL2, PARP1, LTBP4, TRIM15, OGT, TWSG1, TACC1, EEIG2, IFNGR1, ERLEC1, SCRN1, DMWD, RNF44, MFAP4, ASAP1, CDR2, STING1, ITGB1, LDLRAD3, RAB10, ADAMTSL2, RUSC1, FCER1A, SNRK, LDAF1, ZNF550, DTX3, LAMC3, MMP23B, TCEAL3, LHFPL6, RBM11, IL7R, ICOS, NRM, MOXD1, RNF150, LMTK3, DACT3, TMEM119, IRF9, DCTN2, KDM3B, KCNA5, PAQR4, KCND3, SCARF2, LEPROTL1, EIF4G3, MEX3B, MYC, MYH11, MALL, ARHGEF7, SRGAP1, NONO, TOP6BL, RPL39L, ST6GALNAC4, TNFRSF4, ACTN1, RASL11B, GALNT16, DBNL, SLC12A9, GABRE, EPHA4, SPON1, TMPRSS11D, STK26, VIM, DDR2, MAL, FAM135A, MEF2D, RAI1, ODC1, LGALS9, TNFRSF25, TMED3, HMGN4, APOBEC3B, SHISA3, LPAR1, PDPN, BTLA, PLAU, JAG1, KRT86, RAC1, BGN, PODXL, ENOPH1, FGF12, SH3BGRL, RNASE1, ARHGDIB, TRIP12, CYBRD1, PPM1M, HSPA6, ITM2A, TRAM1, GAS6, PARVG, TJP1, ILK, BLVRA, EPB41L2, IFI16, TAX1BP3, CFL1, AP4B1, SMARCA5, TXNIP, DPYSL5, XPO1, ATP8B4, PON2, GNA13, BUB3, YAP1, STAT2, EDRF1, STRADA, SLC52A2, HSPA12A, BTG1, ARHGEF3, CALCRL, APOBEC3G, CD93, ZC3H12A, ANXA2, ZNF614, TNS3, NFKB1, RGCC, SCAMP1, PRSS23, TSPAN18, CCR6, LTB, SYNPO2, XPNPEP1, AP3M2, KPNB1, S100A4, HSPA8, CDKN2B, TNIK, ATP2B4, MALT1, DBNDD1, LEF1, PHACTR2, DENND5A, JAML, DYDC2, ZYX, ADSS2, SF3B1, CD5, INAVA, APCDD1, UBC, STAMBPL1, INIP, UBE2E2, COL6A2, CSNK1G2, BEX4, CKAP4, TCF4, COL12A1, THBS2, CNN2, XPNPEP3, EZR, JUND, PRKCD, UNC13A, BCL11A, SBSPON, WTIP, YWHAH, TRPC1, TGFB3, FBLN2, MARCKS, PODN, PRICKLE1, IER3, TM4SF1, GLI2, ZEB2, PRNP, KCNMB1, TCEAL9, LRP10, LRCH4, OLFM1, S100A6, ADAP1, SAMD9, ZNF263, ADAM15, CSNK1E, STXBP3, NOL8, CLEC14A, THY1, SACM1L, FZD6, SLCO3A1, PFKP, NBEA, HLA-B, COL16A1, TMX1, CDC42EP5, PRH2, CCL19, LFNG, PHF21A, LRRC49, TMEM50B, CD34, PAQR8, PLCXD3, GRIPAP1, SERPINB6, TNFRSF21, CST3, OLFML1, DCDC2, NCF4, HOXB3, FBLN5, WDR1, SAMD9L, MXRA5, GNPDA2, CHSY1, CD44, B3GALNT1, DNAJC9, NIBAN2, TUBG2, ADD1, ANXA1, ZRANB2, UBTD2, SLC1A7, DPT, PEA15, ZNF549, SLC75A1, RIPOR1, RO60, RAB34, PHLDA1, MTMR2, SOD3, ABI3BP, SELENOS, SLC22A17, ARMCX2, VASH2, SMC4, FTSJ1, SLC9A1, ROBO1, POLA2, ATP1B3, VCAN, SPRED1, TRO, TRNAU1AP, ESM1, SCRG1, RASA1, FZD2, KAZALD1, SULF1, LLGL1, MXRA8, C1QTNF5, CUEDC1, SRPX2, POGK, HNRNPM, AGAP6, LAMB1, GLIPR1L2, TNFRSF10B, CBX6, MEX3C, F13A1, CLEC11A, SUSD2, ITGBL1, SNTB2, HSP90AB1, NRXN2, MYOF, POGLUT3, SLFN11, MPZL1, VANGL2, GBP2, ARHGEF2, TSHZ3, FAM156A, GPNMB, CD74, MSN, VPS35, FMO2, COL4A4, MYH9, C7, COL15A1, BTG2, QSOX1, SNRNP70, SF3B4, GASK1B, ITPR3, MED22, CYBB, ILDR1, RPA2, C5orf34, SWAP70, SPATS2, TSLIG3A, RHOA, TCIRG1, MYADM, UHRF1, TAP1, LRRC1, PTGS2, STC1, ZNF207, EFHD2, CERCAM, INTS9, MAPK15, LIPH, GABRB3, ANXA11, ARID5B, STK39, CDH11, PRTFDC1, NDN, ADORA1, MSRB3, PALLD, MAB21L2, PPP1R18, TUBB3, HLA-A, CCL21, AEBP1, TMBIM1, SIAH1, GSTP1, TUBA1A, ZNF439, NBEAL2, RDH14, PMP22, ITGA11, RECK, DNAJC10, NLRC5, MYH10, OSBPL7, EFEMP1, PARM1, KRT23, LGALS12, ACLY, YWHAB, KIT, TM4SF4, FOXJ2, VWF, RAMP2, CCNI, MDH1, SOX21, A2M, OR10V1, DUSP22, SPRY1, THBS1, TMED9, MCUB, NKD2, PLXDC2, PLIN3, SLIT2, TEAD2, ARHGAP18, TIMP2, TLN1, ADGRG1, A4GALT, DRAM1, ADGRA2, ADRA2A, MCOLN2, PROCR, DNAAF9, AARS1, RAB11A, FHL2, WSB1, SRPX, EIF5A2, G6PD, RAB11FIP1, ATP13A2, SPINT2, HKDC1, PAPPA, HMGN2, GPC4, EIF4G2, ENPP5, HAND2, GOLGA3, ZDHHC13, SEMA4D, COL1A2, FAR1, COL3A1, COL5A1, CPA3, SLC12A2, RALA, LPAR6, MAP7D1, VMP1, PIEZO1, CD40LG, STAT1, UNC93B1, CNTNAP1, SLC16A3, COL1A1, EFEMP2, RBPMS2, FAM222B, VCL, ADCY3, FRMD6, ATP9A, RCAN2, EDNRA, ITGAV, CD47, MAPRE1, TRMT5, RGS4, TRPM2, PLAGL1, COL4A1, ANGPT1, MCM7, LASP1, GNS, VPS26A, SYT11, CDC37, TCEAL2, CALM2, TCEAL8, LPCAT4, CH25H, SARAF, RAI2, TLR7, CBR3, MACROH2A1, MOB3B, TMEM237, SP110, PTMA, ARPC5, AKNA, PRICKLE2, ZNF827, STMN2, SPRYD3, HTRA1, SMAD5, NRG3, CAMK1G, TXNDC5, RAB25, IRF2BPL, HEYL, SLC7A6, BMP5, MLLT6, SLC22A4, MLKL, IFNGR2, CLEC2D, LRRC26, HES4, CRIP1, TMEM200A, C1orf198, LARP6, SLC25A36, MIS18BP1, TUBA1C, JAM3, KLF6, RARRES1, LUM, FOXC1, ANKDD1A, ZDHHC1, LRRC17, PIP4P2, ATP2A3, ITGAL, IGSF3, PHF13, ZNF462, CBL, ATP6V1B2, CLIC1, SOX4
